Paper: PMC2636702
Source: Rummagene, which extracts columns of genes from supplementary tables. Genes are given as human symbols even where the study used another organism, and not in the table's order.

Column: v1.xml-Table_1-Namea
Genes (6): MARCHF1 MARCHF11 MARCHF2 MARCHF3 MARCHF4 MARCHF9
